Paper: PMC7972208
Source: Rummagene, which extracts columns of genes from supplementary tables. Genes are given as human symbols even where the study used another organism, and not in the table's order.

Column: 13256_2021_Article_2749.nxml--Antibody
Caption: analyzed immunohistochemicaly with CK20, CDX2, vimentin, RCC, E-cadherin and the mismatch repair (MMR) proteins MLH**1**  Immunohistochemical analysis of renal cell carcinoma, rectal signet ring cell carcinoma and signet ring cell component in renal cell carcinomaCK20CDX2VimentinE-CadherinRCCMLH1MSH2PMS2MSH6
Genes (5): MLH1, PMS2, MSH6, MSH2, CDX2
